Gene lists read by software from the paper's tables and supplementary files (Rummagene). Names were converted to human gene symbols, whatever the organism studied; row order is not kept.

Genes (21): PRKCZ, RAC1, IRS1, PTGIR, PTEN, IL2RB, PRKCA, CXCR4, SYK, LEPR, PTPN11, AGTR1, INSR, CAT, PRKCB, AKT1, JAK2, BCL2, AKT2, ABL1, ESR1
Column: mmc17.xlsx-Supplementary_File_S6-Unnamed_2
Caption: Supplementary Table S6Inferred comorbidity relationships of disease pairs from the interacting gene pairs

Genes (33): VAV1, SYK, ITGB1, IGF1R, GRK2, TOP2A, BDKRB2, MDM2, EPOR, ESR2, EP300, GNAS, EGFR, CD19, BCL2, CAT, MST1R, ESR1, ALK, AKT1, CXCR4, HRAS, PTEN, PTPN11, FAS, NTRK1, AKT2, SOCS3, STAT3, ADCY5, IRS2, IGF2, TP53
Column: mmc17.xlsx-Supplementary_File_S6-Unnamed_3
Caption: Supplementary Table S6Inferred comorbidity relationships of disease pairs from the interacting gene pairs

Genes (215): EXOSC4, TUBB2A, ARHGEF12, RGS16, SMARCA1, LUC7L2, PPP1R12C, PPARGC1A, UBE2L3, SRC, EEF2, STAT1, ITGA2B, VDR, IDH1, CCNT1, CCNB1, EIF2AK2, ARPC5, ARIH1, CHMP5, NR5A2, ZNF331, ITGA9, ZBTB44, PBK, SMC1A, SNTB1, ERBB2, CCR2, HOXB1, TAMALIN, OASL, MX1, SF1, ERRFI1, CETN3, IFI16, CEBPA, CRP, EZR, PTN, ENO2, ITGB4, TRIM21, SERTAD1, UBE2L6, CAV1, ANXA1, CTBP2, COX5A, CD93, PSMA5, MNDA, MERTK, PLEK, ING1, PRKCI, RRM2, TNFSF10, HOXB6, MAP2, MKI67, EIF3L, GLRX, RMI1, PTGDS, CCNA2, PHLDA1, SQSTM1, SNX9, CCR5, IFITM1, PRDM4, ST14, EIF4B, RFXAP, RAB10, DRAP1, PRKAA1, C1QA, AIFM1, BACE1, EIF2B5, EIF5, TAX1BP1, PRMT5, RALA, SP110, RARB, SFPQ, TRIM5, SLC8A1, MATN1, TRIM22, PRKN, CDC25A, COPS7B, SPTAN1, MED6, TDRD7, NR4A2, CDC25C, DUSP4, CARD8, FOXM1, MITF, ADAMTS10, PAICS, PARD6B, POLR1C, CREM, PIK3R1, RORA, HDGFL3, RPH3AL, PCMT1, GAB1, GOLM1, NR1H4, HERC5, CACYBP, CASP1, CXCL13, DIS3, HES1, POU3F3, TOP2A, AFF4, DENND4A, TNK2, B9D1, PDLIM1, TAP1, NEDD4, MYB, TBX2, HMGA2, IKZF1, PML, RFC5, BIRC5, TNFRSF13C, ATP2B1, RGS7, EPHB1, ZNF10, LGALS3BP, STK4, PRDM16, C1QB, CNP, DTX3L, PTEN, IGF1R, NFE2, CASP9, SOX17, GNG4, NR3C1, SYNE2, TXNDC9, PRKCE, STAT2, IFI35, SORL1, PRKAR2B, POU2AF1, ATF4, RUNX1, TANC1, AP1S2, TCF7L2, ZNF165, LAG3, PDCD2, ACACA, TNFRSF17, TRIM25, NMI, IFNAR1, PLSCR1, MT2A, PRKCB, SP100, BANP, SOX9, IRF7, SOCS1, NOS1, MEIS1, BCOR, SREBF1, CALD1, MYCN, TRPC1, BCL2L11, MELK, CDC20, TLR7, TWIST1, BUB1, S1PR2, CEBPD, CDKN1A, CSNK1A1, MED23, CD38, SYNCRIP, MS4A7, PIK3R3, HSH2D, PPARGC1B, TNFRSF10D, TLR8
Column: mmc22.xlsx-Supplementary_Table_S11-Unnamed_1
Caption: Supplementary Table S11Gene rank list for three diseases

Genes (762): PTK2B, PAICS, DRD5, IL1R1, GOT2, IGF1R, GLRX, ODC1, PARP1, HTR7, CSF2RA, OPRK1, TGFB1, SCNN1G, PTPN4, CDH5, AMBP, ABCC9, KIT, RENBP, GANAB, CASP1, C1QBP, ATF6, EGLN2, PPP2CB, CACNG2, CA12, KDR, KCNA3, DPP4, NPR1, HTR2A, GHRHR, RHO, VEGFA, KCNK9, PRKAA2, PIK3R1, RAMP3, FLT4, CAD, KCNA1, S100A2, PTGER3, MMP3, NOS2, PIK3R2, PYCR2, RBP1, NFKB2, ABCC2, CKMT2, TLR4, PLG, ADRA2B, SMO, KCNJ6, BRAF, GCH1, DHFR, AHR, CCL2, RAC1, HTR1A, GSTO1, PRKAA1, SH2B3, ERBB4, NQO1, GRK2, IL2RB, NFKBIA, FGFR2, FTH1, TNF, CDK4, SSTR3, TNFRSF8, OXT, CAMLG, C4B, HLA-DQA2, TXNRD1, ACP5, CHRNA1, C1QB, NPY2R, MMP2, GRIA3, MAP2K1, PDE4A, ASIC1, NPR3, GPX7, DDAH2, DCK, ADRA1D, NOS3, HDAC3, PLD1, PSMB1, MTNR1B, CLEC3B, HCK, PCSK1, IARS1, P4HA2, KEAP1, GNMT, KCNQ2, ACVR1, SLC25A6, NAE1, PSMA7, IFNAR1, SHMT1, PDGFRB, METAP2, ASIC2, CAMK2G, NCF2, CACNB1, MAP2, TLR7, NID1, CACNA1C, CTLA4, FGF4, CD55, PRSS1, SDHC, CYBB, TPR, TRDMT1, F8, GABRB2, AVPR1A, KCNJ10, KCNE1, ESR1, SDC2, CKB, GRIN3A, MMP11, VAMP2, MAPK1, PLA2G1B, PTK6, SUCLG1, NCAN, PRNP, GABBR1, NAGK, ITGB1, PARP2, PON1, MPL, HTR1F, SERPINA5, PPIG, GLP1R, DRD4, CD44, TUBA4A, HSP90AA1, SMS, FCER1A, SLC25A4, PTH2R, PCSK2, FTL, RB1, CD80, F2R, COL3A1, QPRT, CD247, CD2, SMPD3, SUCLG2, SAA1, NT5E, CUBN, ATF7, GCGR, MYC, ADORA1, PTH1R, APAF1, CACNA1B, ADRA1B, TUBA1A, IL2RG, ST14, GRIA1, BCR, SCN4A, GGT1, YES1, ABCB1, PSMA4, PGRMC1, ATP6V1A, GLYAT, CACNB4, AVPR2, ITK, MME, F3, SNAP25, GRIN2D, PLA2G2A, SCNN1A, CD163, VDR, AGTR1, KRT8, DGKD, GABRA1, COL1A1, GUCY1A2, LYN, GRK3, EPRS1, GJA1, ITGAL, ACACA, DDR2, EPOR, CXCR4, PLAT, ACVRL1, KRT7, CDK6, ASGR2, CANX, CHAT, FCGR2B, REN, JDP2, PRKCD, PRKCZ, ITGAV, HDAC9, VEGFB, SST, DLG4, IMPDH2, FOS, NTRK2, GSTP1, ANXA1, PTGER2, C1S, NAGPA, PPARA, ALOX5, S1PR5, AVPR1B, TLR9, PRLR, PRKDC, DRD3, NOS1, TLR8, GABRR2, CEACAM1, CD4, PROC, PPIB, KCND1, ABCA1, ORM1, CYCS, DARS1, A2M, SERPINB6, PDGFRA, PLAU, HLA-DQB1, KCNH2, PTPN1, S100P, ICAM1, SLC8A1, IFNG, GABRB3, IMPA2, CHRM4, KCNK3, SRPK2, PPARG, ALAS1, CHRM2, TBXA2R, ADORA2A, SLC22A11, P4HB, ESR2, GRB2, AKT1, AMHR2, FGG, KCNB1, PROCR, TOP2A, C1R, POMC, INHA, ADRB2, HSP90B1, FN1, CBS, ITGA2B, SRC, HSPA5, SLC22A4, RLBP1, NGF, PSMA5, ABL2, IL6R, TOP2B, SCNN1B, GCSH, SCTR, VARS1, GABRR1, PLAUR, SERPIND1, SELE, TPH1, FYN, SLCO1A2, JAK3, TSPO, POLA2, MS4A1, OPRM1, ATF4, WARS1, TNFRSF1B, NRP1, RXRB, PIM1, TUBG1, MAP1A, CHD1, CACNA1D, NCF4, FGA, PTGIR, NPPB, CSAD, PRKCE, GSTM4, THBD, ITPR1, NR3C2, PDHB, NR1H4, HTR1B, NTSR2, LCMT1, MMP7, KCNJ15, HARS1, TFPI, ACE2, DCN, ABL1, GRIN1, EGFR, GRIA4, LIMK1, PRKCB, FLT1, HSPG2, PHYH, KCNMA1, SYT2, GRM5, SCN8A, KLKB1, ADORA2B, C3, FCGR1A, PRKCA, IDE, SERPINF2, PLD2, KCNQ5, IL12B, TRPV1, VCAN, CREB1, PROS1, OXTR, F9, CA2, OGFOD2, SERPINC1, PRDX6, CNR2, GUCY2C, PDE5A, FLT3, NTRK1, HDAC2, CHUK, ADRB3, SELP, POLE2, HMGCR, TEK, FGFR4, GLRA2, CALM1, THRA, MC2R, MAPK11, FGFR3, TH, SERPINE1, STAT5B, TUBB3, B4GALT3, MMP16, PRKAB1, S100B, CASP3, HLA-DRB1, FGB, GSK3B, OGDH, ACE, RRM2, RORB, TNK2, KLK1, EPHA2, ATM, HTR1D, PRKCI, FCGR3A, ERBB2, RAB9A, IGFBP7, CD19, PIK3CD, ITGB2, FDPS, MMP25, KCNJ1, GHR, CPE, PGD, LTF, EDNRB, ADRA2C, ATF1, ADRA1A, IL2RA, NR3C1, RPS6KA3, POLE, PIK3R3, SLC9A1, PSMB5, CALR, AGXT, RYR1, RARB, SCARB1, NPR2, HINT1, C4A, JAK2, PDE4D, GRIA2, TNFSF13B, FCGR3B, TSHR, C1QA, KCNJ12, FPR1, GRIN2B, IGF2R, TF, ITGA4, ESRRG, KARS1, CKM, PRKCQ, LDHA, FSHR, PDE3B, APOE, CNR1, AR, PTGER1, FCGR2A, PSMD2, CASR, FGF1, PTPRE, IFNAR2, VCAM1, PRKCG, F5, DDR1, ATF5, AQP1, IGFBP3, CCKBR, PKM, ACHE, TOP1, GLP2R, IL2, FCER1G, NFATC1, HTR6, ITPR3, CHRNA7, NISCH, OPRD1, HDAC8, SLC6A4, MAP3K2, PSMB6, HIF1A, POLE3, SLC6A3, PTGDR, CHRNA4, LHCGR, RAMP2, ALB, MLNR, IL3RA, RARG, P2RY12, CTSD, PSMB4, CHRM3, PTGS2, RAF1, GRIK2, TUBB4B, VWF, ALDH2, CRP, EGF, POR, IL1A, RXRG, SCN5A, SCN2A, VDAC1, SLC2A2, MMP13, PSMA3, LPA, RDH11, S100A1, HRH2, CHRM5, KCNA2, ACVR1B, KCNA5, IFNGR2, SHBG, IL1B, GLUD1, CYBA, CTNNB1, ITGB7, IL1RN, KCNJ9, CSF2RB, OAT, NFKB1, COX5A, IL3, PGR, KCNQ1, AIFM1, TNFSF11, TACR1, PF4, SYTL4, RAMP1, POLE4, CCR5, HTR2B, PSMB7, ARG1, POLA1, TUBB, MAP4, SLC18A2, CFTR, ATF3, LTA, PDPK1, MMP1, FKBP1A, PPP2CA, KCNJ11, LCT, RRM1, MS4A2, SSTR5, LIG1, MTNR1A, PDE6G, ADRB1, GFER, ITGB3, GABBR2, GABRB1, CD86, DGKA, GRIK1, CACNA1A, CHRNB1, LRP1, CCND1, IFNGR1, THRB, SERPINB2, RXRA, TP53, HMMR, TERT, PTPRS, LRP2, GABRG2, LDLR, PLA2G4A, DNMT1, S100A4, PTGFR, AFG3L2, HRH4, EDNRA, JAK1, ARAF, ATP1A1, RAC2, CP, CRH, PSMA1, HABP4, HTR2C, SSTR1, CAT, GNG2, PDE1A, PRG2, BTK, CD3G, APEX1, RHOB, VDAC2, POLB, GPX1, CD3D, SULT1E1, HTR3A, SERPING1, IKBKB, MAPT, AGTR2, KCNMB1, ATF2, ANXA2, NR1I2, FGFR1, GET3, B2M, EGLN1, ADRA2A, TLR2, PRSS2, M6PR, DRD1, FFAR1, CCKAR, PPIA, PIK3CA, MET, P2RY2, GDF5, JUN, IL6, ITPR2, HABP2, PIK3CB, GRIN2C, KCND2, RET, MAP2K2, GNRHR, BDKRB2, F2, CD3E, ASRGL1, PLOD3, SMPD1, IL11RA, C5, CHRM1, SLC22A5, F11, GRIN2A, COL2A1, VTN, LCK, HBA1, GLUL, ACP1, AKR1C3, KCNA4, FGF2, BCL2, MAPK3, NR0B1, INSR, RARA, RDH5, F12, CALCR, LPL, COL1A2, CSF1R, FBP1, CSF3R, HDAC6, DRD2, SIGMAR1, S100A13, NARS1, PSMB10, MMP14, CHRND, MGMT, F7, LTA4H, PSMD1, F10, CXCL12, MAEA, SSTR2, COMT, PPARD, ADA, HDAC1, PCYT1A, HAPLN1
Column: mmc20.xlsx-Supplementary_Table_S9-Unnamed_1
Caption: Supplementary Table S9List of drug-target relationships used in the present study

Genes (271): SOWAHC, ZBED8, SHMT2, VEGFA, EREG, OLR1, H2AC15, TAS2R50, RPL32, CEACAM5, AREG, SPRY4, TYMS, CD36, IER3, CCNE2, SLC3A2, CYP24A1, KLK10, ORC1, BLNK, VGLL1, JUN, ARG2, MAPRE3, MUC1, HOXA2, CELA3B, CPM, CHRNA5, GJB2, STRIP2, FAM111B, ACKR3, OR1D2, CYP4F11, TRIB1, FOS, KRT71, ZNF763, PLK2, SULT1E1, SLC46A3, PALMD, ZNF789, CEBPG, GRHL3, XPOT, OR5P2, MPPED2, ZBED11, MXD1, FLG, DHRS3, SPRR1B, PRIM1, UGT2B28, CDCA7, ATF7IP2, EXO1, GALNT12, TFPI2, CEACAM6, TMEM218, ADH7, DIO2, ANKRD22, ZNF552, HCAR2, IL1A, SGO1, SEL1L3, TMPRSS11E, CCDC80, DDIT3, PLSCR4, PPP1R15A, SYNPO, TRIM48, GPNMB, SLC1A4, GDF15, CLMP, TNFRSF12A, RPTN, TP53INP1, HMMR, H2BC21, DDX46, AARS1, ZNF112, TAS2R20, MECOM, AKAP12, YARS1, SCGB1A1, HBEGF, CDC7, YME1L1, PTPRQ, PLAT, OR9A2, CEL, CARD18, ANLN, TRIB3, ZNF716, CCN1, MCM6, KRTAP5-5, CDIN1, GXYLT2, GINS2, RGCC, CLCA4, SPRR3, ATF3, SERPINB3, IL20RB, GJB6, EPB41L1, CXCL14, IL23A, FOXL1, SLC6A9, LIPG, ALDH1A1, INHBA, SLC2A2, HPGD, CP, WARS1, CXCL10, HELLS, RNF152, SPRR1A, TUBB4A, PDCD1LG2, ZNF69, CSRNP1, IL6R, ZNF572, XPNPEP3, SLC9A2, MEIS2, HS3ST3B1, TNFSF10, IER2, SPMAP2, PPP1R14C, GPRC5A, LMNB1, ESCO2, DUSP7, SCARA3, SLC7A5, ZNF100, HSD17B13, FOXA1, MCHR2, XDH, DUSP5, VIM, TRIM51, DTL, RPL39L, CHAC1, CDK1, KLF6, IFT70A, PLA2G10, TGFB2, PAQR5, SERPINE1, ULBP1, ACE2, ASNS, NEDD9, MUC4, SSX1, ABL2, SPRY2, NUPR1, PTGES, VSIG1, RBL1, ITGA5, NIPAL4, FADS3, SRPX2, LAMC2, EPHB6, PAG1, KRT13, ZNF675, POU2AF3, ASCC1, SPP1, AOPEP, LXN, PHGDH, IARS1, DEFB1, PTHLH, SLC20A1, FOSL1, MICA, ODC1, CKMT1A, ZNF250, KIF26B, PSAT1, DAPK1, ITGB6, TAS2R46, LTBP1, COL12A1, MUC20, HTR7, MMP12, EMP3, ZNF141, RFX7, FAHD2B, ZBED2, HLA-B, PGF, ATF4, CA12, POU2AF2, CXCL17, SLC7A11, MMP13, POLE2, AMTN, MBOAT1, UBASH3B, PCMTD2, ELF3, PCDHB9, LOXL4, SCEL, GLS, UBC, GMFG, IFNA5, NFKBIZ, EPB41L4A, CITED2, IL2RG, PYGB, PSMA8, ADGRF1, CYP4X1, KRT4, TSSK2, NCAPG, EGR1, RBPMS, CLEC18A, KLHL4, TRIQK, FMO3, OR2J2, CYP4B1, KRTAP5-2, HNRNPA1, SERPINB13, KIR3DL1, WDR76, FAM3C
Column: mmc26.xlsx-CELDEG-Unnamed_3
Caption: Supplementary Table S15Differentially expressed genes and possibly affected pancreatic cancer-associated master genes after treatments with saquinavir or celecoxib

Genes (802): CTBP1, CDK5, PTPRC, CRYAA, MYOD1, MAP3K2, MAPK6, GNA12, VEGFD, PTPRF, HSPG2, PTPRU, NDN, POM121, APEX1, FLOT1, PDGFRB, EEF1A1, CLU, SOS2, ATP5F1C, LCK, SCAMP1, RIPK1, SOX17, JAK1, TSG101, LSM6, ERC1, FAS, NF2, CREBBP, SOX1, CDC25C, CHD3, BECN1, BNIP1, DVL3, FYN, MCM5, CUL1, NCK2, JUND, RPS6KA5, HSP90AB1, KLC1, PRKAA2, HSF1, ITSN1, RECQL5, BRCA2, CEP55, NKIRAS1, EPS15, NFKBIA, BACE1, ARNT2, CASP1, MMP1, REL, ZPR1, CHGB, FER, FBXL5, CDC34, UTP14A, ELK1, PSMB4, CDK5R1, DNMT1, TJP1, RUVBL1, CCNA2, BCAP31, ECT2, CENPB, COPS3, SNRPD2, H1-1, BAD, PKMYT1, IDE, ARHGEF12, RAP1A, HCK, HNF1A, RET, HIPK1, TNFSF11, LARP1, HMOX2, SEC13, CRK, MAP3K3, FES, PKP2, STAM2, DOCK7, RAD50, IFNAR2, CDC25A, BAG6, MAPK3, MAPK8IP1, NEDD9, NBN, CALCOCO2, H4C16, CDH24, MUC1, NRBP1, CREB1, SMC1A, USP9X, PXN, HIPK3, CAPN3, EGF, TPT1, GNAI2, CDKN2A, ELP2, RBM5, SHC3, NFKB1, ARHGAP32, RTN4, ACP1, SEC31A, SQSTM1, MAP2K5, MOB4, STAT5B, FASLG, PSMB5, PSEN1, EEF1G, UBE2D1, IKBKB, FRS3, STAT1, NGFR, DLG4, STUB1, PTPRS, NDUFA13, SPTBN4, EP300, CA12, DCN, PTPRK, KNG1, RAD9A, GFI1B, SPSB1, RBPJ, TGFB1, NFYA, ATR, ACTL6B, AMH, DLG1, MPP1, NKIRAS2, PTN, MCM3, TP53BP1, PSMC3, ZNF71, TMBIM6, JAK2, SNCB, APPBP2, UBR1, SH2B2, H2BC21, HABP4, CTNNBIP1, RPS2, HRK, PIK3R2, FBP1, GATA2, MASP1, TP73, NCOR2, TOB1, RAC1, SKP1, RASA1, FLT4, UBB, ANXA1, PSMA7, GLB1, PRKACA, KRT8, P2RY2, GADD45A, COL4A1, BHLHE40, LSM3, HIF3A, SIVA1, PPM1A, POU2F1, HGF, VHL, SMN1, FGF2, RPS6KB1, ZNF350, PTPRJ, GADD45G, SNX1, RB1, COL18A1, VAV3, CAV2, XPO6, RGS16, FHL2, BID, TBL1X, HADHB, CDK6, HTT, CDK7, NTRK1, FBXW11, STMN1, MCM7, UBE2I, SACK1D, NEDD4L, RUVBL2, MAGI2, KRT1, CTNNA1, GTF2I, ABRAXAS1, MAST3, SMARCA4, HIF1AN, ITGAV, NCOA1, IKZF3, KIDINS220, STAT5A, CLIC1, BNIP3L, BACH1, FTL, SNCA, CDK4, MATK, RAB8B, NARS1, RNF126, TFAP2A, RAI1, CBLC, KPNA1, NID1, GAPDH, PKIA, DYNLL1, HSP90AA1, AVEN, PRKD1, RANBP10, CASP9, ANG, SSX4, IL2RB, APC, GNAQ, PTPN1, DNAJA3, S100A7, CLDN1, ITGA5, PAX3, PLD3, MAST2, MMP9, UBE2D2, COL1A2, PSEN2, LDLRAP1, PRSS2, CCR1, PLK1, CAV1, MLH1, RPS6KA1, CALM2, NCOA2, C1QBP, ZNF467, LAMA1, CLTCL1, LEPR, USF2, UXT, STAP2, TGFBR2, CRYAB, COPS5, LSM7, CSNK1A1, COL4A6, MYT1, PER1, PIK3R1, PRKCA, SOCS1, CAMK2A, CCL7, CD44, PSMA4, PTPN14, MED19, HDAC1, FBN3, PITPNM1, PDIA4, CENPC, AIMP2, EPS8, IRS1, BUB1, JUP, LSM1, CTNND2, PKN1, LSM2, PTPN13, ERBB4, PTPRB, EIF2AK2, SP1, ABHD16A, CCR5, MED21, KAT5, SUMO1, PTPN11, SMAD3, TP53BP2, PTPN6, NUCB1, PAX5, PSMA5, GATA1, APBA2, LCP2, SRGN, HGS, SRC, IL23R, IFNAR1, NRP1, BAG1, TIAM1, ACTB, PLCG1, MARK2, TNC, HDAC2, FKBP8, LRP1B, EPHA2, MMP7, FRS2, CCNA1, FGFR3, FOXM1, HMMR, CAMLG, GBP2, MCRS1, H2AC16, MAST1, BLMH, DSC3, CBLB, CCND1, ANTXR1, CBL, ATF1, SNX2, CHUK, RBBP8, CSNK2A1, GADD45GIP1, TOP2A, JUN, KPNA6, RPA2, PTK2B, HUWE1, GRIN2D, FLNA, STAT3, TCF3, DVL1, E2F1, CLTA, CTNND1, PIAS3, ITGB4, HIF1A, MDM2, MICAL1, NR5A1, MX1, CALM3, IL7R, GRIN1, VRK3, NPM1, HBA1, CIC, CALR, KDR, IFI16, RELA, ATM, CLEC3B, EXOSC8, PICK1, VIM, CSNK2A2, FGFR4, MPP2, PPID, LYN, KHDRBS1, RANBP9, IKBKG, POLR2A, SNX4, PSMA1, COL4A3, APBA3, CSNK1D, PARD3, HES1, PAK1, GAB1, MNAT1, DAP3, BRCC3, CEACAM1, ACTR3, ACTA1, VAV1, ITM2B, DCTN2, PPHLN1, TUBA4A, PDIA3, GNA13, EGFR, EIF6, FOXO1, CD4, NUFIP1, NAE1, HAX1, DAXX, VMA22, ELF3, WIZ, BCL2L11, TCF7L2, HOXB7, CDH2, TNIP2, DMAP1, MMP14, DLG5, GRIK2, PLXNB1, KRT17, ERBB2, RRM2, DCLRE1C, GRB2, PMAIP1, INPP5D, APBA1, ESR1, CSK, SUMO4, NCK1, POLR2K, AR, SNX6, NUMB, BMX, CSE1L, XRCC6, BNIP3, HTRA2, MIDN, LUM, AGTR1, RAD51, KIF23, PTPN2, ZFYVE9, PLSCR1, NFKB2, CDK2, PTGS2, YES1, RBBP4, TRIP10, MVP, CDH3, CTBP2, BCL3, UBE2E3, LSM5, PSMB6, APBB2, COL25A1, PECAM1, SELE, RPS6KA3, H2AX, PLEC, SOS1, ATP1B1, TGFA, MYC, AREG, ZHX1, CBY1, ATP1A1, XRCC1, SERPINA3, BMAL1, CALM1, PRKCD, SPN, TLE1, CASP3, BOC, CTSD, VAV2, BAX, IL6ST, AXIN2, PLD1, H3-4, HSPB1, SALL1, CASP4, GIPC1, SDC1, RFC1, ZNF135, TUBB, GHR, GNB2, GSN, ETS1, RACK1, MAP3K4, VEGFA, APBB3, ADIPOR2, ITGB7, LSM4, HIPK2, CASP6, ERRFI1, UPF2, ICAM1, SPOCK3, NR3C1, NLK, CDH5, ITGB3, CDKN1A, CEBPB, IL1RAP, PTPRZ1, GLOD4, ARNT, ABL1, IQGAP1, BCL2L1, DAB1, IL2RA, MAPK1, SNAPIN, MCM2, DHX9, PML, YAF2, ANK1, PSMB1, F12, ATRX, CSNK2B, SLC3A2, HSP90B1, ARRB2, CSF3R, UBE2L3, ACP3, HOXC10, APOE, BRCA1, COPS6, ACAN, KHSRP, PTPRM, MMP13, IGFBP3, BRAP, SPP1, IL6R, TGFBR1, SYK, LMO4, RXRA, SH2B1, CDC37, PSMB7, PLCG2, CD82, PDGFRA, MAP3K5, CLSPN, SMAD4, RAPGEF2, BARD1, PTPN18, ZNF148, COMMD1, HBEGF, TIMP3, GNA11, MAP3K14, TUBB2A, AKT1, SLC2A4, BRIP1, IRAK1, AXIN1, PTK2, MAP3K7, MOAP1, AURKA, ADAP1, NAA10, STK11, GRB10, PSMA3, TIMP2, RBBP7, VCAN, PKD1, CDH15, EZR, NFKBIB, ANXA5, ERBB3, NUMBL, NCSTN, NELFB, MSH2, IGF1R, MAGI1, ZNF219, PCNA, CHEK2, COL1A1, HSD17B10, CEBPA, VDAC1, ARHGEF1, PSAP, FBLN1, KPNA2, TP63, CDH1, SYNGAP1, CFLAR, SH2D2A, EPB41, PLCD1, HDAC3, PLD2, ERBIN, PITPNA, INPPL1, COL4A5, GLMN, ARRB1, MAGI3, MAP2K1, MT-CO2, CD74, FSCN1, YWHAZ, BTC, NF1, CCP110, WEE1, BTRC, HNRNPAB, NMI, MMP2, APAF1, NHERF1, CCNB1, VPS11, TSHR, TCF7L1, TNK2, LRP1, PGK1, MAGED1, KRT18, SH2D3A, CTTN, ELP1, BCLAF1, CTNNB1, CXCR4, BCL2, HLA-A, SHB, DOK2, INTS11, CAMK2G, CHD8, FLT1, SMAD2, CAV3, TBK1, FOXO4, GSK3B, GRB7, APP, BAK1, LEF1, FANCD2, TUBA3C, MAPK8, EXOSC6, SFN, ACACA, PPARA, E2F4, SERBP1, CAPN1, EGLN2, IRS2, PTEN, UBE2D3, KRT7, PIN1, GPC1, KISS1, TRRAP, PTMA, JMJD1C, NGF, BGN, APBB1, PRKAR1A, TUBA1B, DAPK3, YY1, SLC25A4, PPP1CA, TP53, TUBG1, HOXA9, FANCA, PITX2, CSF2RB, MED1, ACHE, STRADB, JAK3, CASP8, VCP, SHC1, PRKCI, COL4A2, RPL13, CNR1, DNM2, JUNB
Column: mmc26.xlsx-CELPAG-MET
Caption: Supplementary Table S15Differentially expressed genes and possibly affected pancreatic cancer-associated master genes after treatments with saquinavir or celecoxib

Genes (1297): ABCA12, PXMP4, ABTB3, CLIC4, ITPK1, PLEK2, CENATAC, PIM1, PRR11, PADI1, CDCA3, ADM2, KIAA0825, SMIM13, IL2RG, ETS1, PFKM, KLF13, ANXA10, MSMB, SPRYD3, STXBP4, CAPRIN2, FAXDC2, LARP1B, LOC647264, PTPN13, IFNA13, DPYD, BHLHE41, EGR1, KLF7, LUZP2, MDGA1, POLE2, SHMT2, EIF1, ABCC3, EYA2, SND1, SOX9, STING1, HNRNPA1L2, DUSP5, CRPPA, C1orf21, CROT, RPTN, NFE2L1, XAF1, SLC7A8, SLC16A1, RABGAP1, RPL32, PIK3C2B, CLN3, TMEM158, DYRK3, ANLN, ANK3, SLC6A14, MSR1, IL1B, PLPP1, SLC9A7, CD274, ESCO2, FLOT2, FAM111A, GALNT12, DIO2, GK, CDCP1, RBCK1, DUSP7, UGT1A10, KIFC3, LAMP3, MYORG, TIMP3, SLC9A2, KRT4, FARSB, WFDC2, SH3GL2, ANXA9, SSX1, PHGDH, TM4SF1, FGF13, HCAR2, ALDH6A1, ZNF462, TCAF1, PTPN20, RIBC2, TAS2R38, JUNB, TRAFD1, DDIT4, HCAR1, CLDN1, NSMF, ACSL5, PARP6, RASSF9, ARHGAP18, MFSD12, NDEL1, SLC2A5, ETAA1, DUSP4, ZNF559, HIBCH, PRELID3A, ADH1C, TNPO1, RAB23, SRPRB, CDKL5, FANCL, BCL10, PROM2, BMF, LAIR2, AFAP1L2, TIMP1, FOXC1, ZNF114, NR1D1, PLCE1, LRP8, ULBP1, SEC24D, BAG2, IL7R, SLC4A7, GFPT1, IL1A, KIF26B, DNAH5, ANXA4, ANTXR1, SLC60A2, CFH, ACOT2, RAVER2, PLEKHG1, HERPUD1, GGH, NAA38, F2R, DECR1, PTP4A1, APOD, LURAP1L, KLF4, ENTPD6, TSPAN1, PMAIP1, FMNL2, HYOU1, ASB1, SLFN12, GJB2, SRGN, TP73, MLLT3, RND3, DDX21, FGFR3, CCDC190, SLC6A6, CCSER2, SSBP3, GADD45B, HS6ST1, CFAP418, HPGD, XPOT, BMP6, PLD1, C9orf72, PIGZ, ZNF283, ATP2C2, PCK2, PFKFB2, RIPK2, PRNP, CENPC, SERPINB8, SLC3A2, SPRY4, SLC44A2, RASD1, CXCL11, IFT80, BCHE, SLC9B2, CPEB4, FGD3, HNMT, SREK1IP1, SLC20A1, HEG1, MAPK6, PRODH, ACSL3, KRTAP2-3, POLR3D, TRIB3, ITGB5, RIN2, TICRR, MT1E, RTL8A, DGLUCY, TNFRSF10B, CTSO, TMPO, LY6D, STK40, CRY2, APOBEC3C, ZYX, ENTREP1, IL33, ARFGAP3, MAML2, SUSD4, PCNA, MOSPD3, CPLANE1, ZNF250, CAPNS2, C4orf33, OR2J2, ABCA1, TPGS2, H2BC11, NPC1, SLC10A6, OR2T34, CCDC34, SEMA3B, BBC3, MED11, GLUL, UNC13B, SLC7A1, OAT, SLC1A4, FAHD2B, SEL1L3, PRSS12, IL23A, POF1B, CREB3L2, RASSF6, MCM10, RRM2, LMBRD1, CHRNA5, CDKN1A, TP53INP1, KRT18, SYT7, WNT10A, NFKBIZ, CD86, EIF2S2, MT1H, TCEA3, APOL1, BCAR3, CSRNP1, ACP7, ANK1, ZNF708, PCDHB13, KIZ, CELSR2, GALT, XBP1, DLL1, LYNX1, NFIB, DPH3, CDK5, STK17A, LONRF3, SATB1, KIF20A, CXCL2, PIK3R3, SLC38A1, GTF2I, SYTL5, PLS1, PTPRS, KLHDC7B, MID1IP1, BCL2L1, MKRN2, WARS1, AXIN1, PLOD2, PHLDA1, PLCB1, ATF4, MKNK2, GDAP1, HIVEP1, TSLP, CERS6, ZNF704, LONP1, NAPEPLD, ADGRL4, SLC25A12, ZPR1, POLR2J2, CNN3, NDUFAF2, TINAGL1, IFRD2, LARS1, KRT13, FNDC4, DNAJB9, TSPAN6, ITGB8, ISYNA1, SLC60A1, VIPR1, ZNF141, HTR7, CRCT1, HBEGF, PGAP1, CTH, IFRD1, CRABP2, PARS2, ADAM8, IPO8, AASS, CACNG4, FIGN, E2F8, CSGALNACT2, SELENBP1, MMP1, USP31, GPT2, METRNL, CHD6, CTSD, PRKCD, NRBF2, ZNF224, PCTP, LAMC2, ADH7, MAPRE2, CTNNAL1, SOWAHC, DDX60, KDM7A, IGFBP2, EFNB2, ZNF675, KAT2B, MECOM, HSPA13, ZNF608, BCL11A, TIAM1, MCCC1, ZNF138, CHAC1, PIK3R2, GOPC, PRMT5, SLC44A3, FYN, OR2L8, DHRS2, QSOX1, OTULINL, ZNF221, MCM6, GAS6, HENMT1, VGLL3, AMTN, KRT5, OVCH2, ANKRD1, HLCS, HSD17B13, ATP5IF1, RASEF, ICAM4, ADAM28, ZPLD1, AKAP12, PDCD1LG2, TSPAN12, TTL, OSTC, EIF5, ARID3B, FAABTP, CYP4F12, CALCOCO1, EREG, LXN, TRAPPC6A, GBP2, CRIP1, RRAGB, TRIM6-TRIM34, LFNG, SLC25A33, LIPG, LTBP1, OR1D2, FOXD1, SESN1, FBXL13, IL6ST, ZSCAN31, PCDH1, AGO2, CHD3, TNFRSF12A, OSBPL7, IER3, DUSP1, UBA7, NIPAL4, NHS, P2RX4, OXSR1, PTPRH, ATP8A1, ALDH3A1, GPRC5B, ZNF750, ANO3, SCG5, EIF2B2, MCM3, IFT88, PPP1R18, MPPED2, MXD1, RPF2, LOXL4, SNCA, ORC1, SH3KBP1, LCN2, SERPINF1, DYRK1B, GRHL2, GRK6, VWDE, CLDN16, STK38, PLXNA3, ITGB6, FGFR2, OLFML2A, CLIC3, GINS2, PPP2R5B, KIF21B, SPRR1A, WDR76, ZNF165, PIWIL1, FOS, TOM1L2, IL33R, MT2A, CXCL17, CDH6, CHP2, CDKN2C, NNT, RAB32, ERRFI1, GOT1, CD55, S100A3, ADAMTS1, AKR1B10, GLS, LRIG1, DUSP19, MAP2K6, BHLHA15, DENND11, GDF15, SCD5, SMPDL3A, MPZL3, ATP5MC3, CYP4B1, BMP4, UGGT2, LMO7, ARID5B, CNTN1, TAS2R50, EDEM1, ACP3, PHLDA2, ARHGEF2, CTDSPL, SOX2, PAPSS1, SESTD1, IFI30, RBMS3, RNF187, CD160, KLF11, SLC10A5, HKDC1, DST, HOXD4, ARHGAP24, CLCA4, PXK, GSN, AVPI1, UGCG, CFAP20DC, BPNT1, SPRR1B, SLC27A4, PIERCE2, EMP3, PHF10, LRRC17, GTPBP2, BAMBI, DLX2, TNS1, HGS, NBEA, CTSV, H4C15, MAF, ARL15, SH3BGRL, PLPP5, FAAH2, RHOB, PPARGC1B, SELENOS, P4HA1, RSL24D1, CATSPER2, EFEMP1, LGALS3BP, TNFSF10, ZNF334, TUBE1, SNX9, KLF6, OR2L3, MOCOS, NCR3LG1, IFI6, PRSS1, RBL1, E2F7, MEIS2, ITM2B, RIPK3, GALNT2, NAMPT, ALDH1L2, ETV5, MN1, STRIP2, HS3ST1, ZNF780A, IKZF2, ATG4C, OR5P2, OSGEPL1, TAS2R10, TSPAN15, SPINK5, MYCBP2, G0S2, FOXN3, KBTBD3, PIK3IP1, PALMD, COL12A1, CEACAM1, LGR4, DCBLD2, GDA, SCFD2, HK2, IRAK1, IRS2, STEAP1, IARS1, SESN2, UBE2T, TFRC, RFX5, GCA, CDC7, GJB3, FLG, PLPP3, CBLC, EYA1, AOPEP, ADIRF, AGFG2, SLC14A1, PYGB, LGALS13, SGK1, DBN1, DYSF, AMPD3, DDR1, MID2, ANXA8, CLCA2, SORT1, PPM1H, PIK3C2G, EBPL, CASP6, ANXA3, PTTG1, PRCP, INHBA, CEBPB, CALU, RHOBTB3, CCDC80, TNNI2, HOXD12, GJA1, SYTL2, UBE2L6, KLK13, FUT3, TMEM45B, MFSD2A, CXXC5, KCTD3, YPEL2, AZI2, CITED2, TNFRSF21, RAB6A, SLFN5, NUP210, AREG, UPP1, MXRA5, ACSF2, EPRS1, OR2G6, BANK1, BRWD3, VEGFA, HSPA9, ACAP2, PABPC1L, SERPINB7, REL, TRIM3, ZNF598, INCA1, PTPRR, LHFPL2, ZFAND2A, DEDD2, OR4K17, POU2AF3, PYCR1, PRDX2, YRDC, FTH1, PGAP3, CLEC2B, KCMF1, FAM241A, MMP13, PCLAF, EPHB2, ANKRD29, CKMT1B, BCAS1, CYBRD1, VIM, SACK1F, ANKMY2, SUMO4, CYP1B1, ACE2, SPINK1, RHOBTB2, IL11, EPHX1, SLC6A9, NLRP1, TIGAR, NAIP, MSH2, FHL2, CD99L2, LRP1, DNAH17, ELAPOR1, ABL2, TIMM44, GRN, PHC1, CACHD1, PLCG2, SLCO1B1, ALG6, FLNB, PRRG4, SSR3, PLGLB1, SYT8, JOSD1, MT1G, KLRC3, MAP1LC3B, TMT1A, KITLG, STC1, SIPA1L2, HNRNPA1, SCPEP1, FUCA1, GBP4, IGSF10, PIGA, H1-1, RAPH1, SERPINE1, NPIPB6, SERTAD1, PGM3, ANTXR2, WNT4, SPR, IER2, H2AC15, PPP1R15A, STX1A, SCARA3, C11orf91, YARS1, ROBO1, H2BC9, ARID4A, HOMER1, PITPNC1, ARL17A, ITPR3, ABHD5, RASA3, GBP6, GAB2, ATF3, LRRC49, TAS2R46, ASNS, MBNL2, SLC27A2, NIBAN1, EIF2AK3, DTD1, SPRY2, SDCBP2, ZNF185, TRIB1, MPP7, CBX4, GSAP, SPG7, PDK3, BRMS1L, HNRNPA3, PRTFDC1, LARP6, SPIN4, TMEM154, ZBED8, CLSPN, GLIPR1, KIAA1586, DENND4A, SEMA7A, SLC1A3, ACADM, PTK6, SLC50A1, ZNF488, NAT9, SHC4, OCLN, DEFB1, MAP4K4, ZMYM3, GOLIM4, EPHA2, UBE2J1, ACADSB, PGM2L1, CTAGE15, SLC7A11, TCTN2, RHOF, MED8, OLR1, TYMS, HMGA1, NECTIN4, SPC25, FERMT2, COG3, VAV3, ADD3, DYNC2H1, CCR8, GINS1, ELL, SELENOP, CCNE1, DDIT3, RIDA, MYO10, TSHZ1, HSPA1B, CEMIP, COX11, ATP2B1, SLC46A3, ALOX5, THBD, H1-0, ITGA5, MAPK10, CARS1, DZIP3, SCP2, CCL22, NAB2, ZNF367, RBPMS, JAG2, GJB6, RNPC3, ARRDC3, MOSPD1, CPVL, UAP1, SRGAP2, RHOV, MIMS2, CLDN7, ATP6V1C2, PCDHB16, GRIK2, TTC9, SLC27A3, SASH1, LRRN1, ARHGDIB, SEC23B, TCEAL8, SKP2, HOXA2, FAM111B, ARL14, MAP3K9, GOLT1B, WDFY2, OSBP2, ZNF362, PDCD4, WLS, ACKR3, MYBL2, LIF, HCAR3, PROSER1, TMEM218, CAMSAP2, ABHD2, ANXA8L1, TESK1, SPICE1, GALNT7, ERAP2, MYC, ERN1, CDK7, MUC1, KRT6C, STEAP3, EGR3, IFT70A, SPIRE1, TLR3, CASK, MTHFD1L, PDIA5, ITGB4, KRR1, LRRC8B, F3, PYCARD, RASA4, CTSH, TFPI2, SRXN1, NFXL1, HEY1, GPNMB, KBTBD12, CCDC144A, OSMR, NPIPB11, PLAT, OSBPL8, TMEM59, DUSP6, IL20RA, SEMA3E, TIMP2, IPCEF1, GATM, YIF1A, H3C6, DTX4, TGFBI, CPM, ANKRD22, CKMT1A, LY6E, SPAG17, UBASH3B, EEF2K, HGSNAT, NCOA7, ABCC5, TRANK1, CPA4, PCYOX1, PGF, LRIG3, SH2B3, NIPA1, NKAIN2, SLC7A5, FAT2, TPD52L2, HPF1, LPCAT2, STK39, RNF152, LIMK2, MFAP3L, TUBB2A, SP100, HPS3, FBXO32, SERTAD4, MEIS1, OASL, ETFDH, ZNF699, NDRG3, IL17RE, CD36, CEACAM5, KRTAP10-5, SRGAP3, SLC46A1, RRP12, UNG, FASTKD3, DLK2, PIAS3, MTUS1, EIF5A2, PFDN2, NSL1, SLC9A1, PEA15, SEMA3F, MALT1, APBB2, HELLS, VANGL1, NCF2, FST, USP12, POGLUT3, NR2F2, ADGRA3, CAPN3, RND1, PSAT1, GRHL1, PEG10, RASAL2, VGLL1, PTPRQ, ZNF792, MYDGF, SLC25A23, CXCL14, KCNJ15, DTL, RASA4B, ARL17B, SERPINB13, LY75-CD302, GPC3, ZNF225, RERG, ABAT, KIAA1217, SLC40A1, CAT, GASK1B, GCNT1, RTP4, UPK3B, CACNA1D, GJB4, MME, IRAK3, SESN3, MICALL1, REXO2, PLXDC2, HMGB3, MSH6, ARHGAP42, MAPK8IP3, RNASEL, RFX7, ITGB3, FOXL1, CYB5A, CEBPG, BMAL2, GMNN, SMOX, SLC25A4, PRICKLE4, PLA2R1, KRT15, RASGRP3, FBXO39, IL37, MACC1, GLCE, ARL6IP5, SYNE2, CDON, SLFN13, CYSTM1, SYNPO, GXYLT2, ATF7IP2, CDIN1, BDH2, SPAG9, SERPINB4, SSBP2, GPCPD1, STMN1, CSNK1E, HSD17B7, BRIP1, TAS2R3, GALNT5, MBOAT2, HPSE, TRIM25, DGKD, HMGN3, IFI44L, COX6B2, GNA15, ATP6V0A2, SEC14L4, TAPBPL, PRIM1, MARCKS, SUOX, DMXL2, TMTC3, JUN, SMARCA1, KIAA0319L, PAX7, FBLN1, EGR2, MRPS10, TMEM14A, GABPB1, FMNL3, TARS1, BCAM, SLPI, NRP2, SEMA3C, THEM6, TRIM8, FHDC1, TBC1D32, GRAMD1C, MANSC1, MICA, TPT1, DMGDH, TNFRSF10A, CEL, SLC25A37, CYP4F11, CYP4X1, PTGES, DSCC1, SRI, TRIM48, WNK4, SIPA1L3, SEC11C, CCNE2, XDH, IKBKE, ALDH1A1, EML6, RUBCN, XPNPEP3, XPO5, RALGAPA2, GRB10, RAB26, INPP4B, INPP1, SERPINB3, POPDC3, EIF4EBP1, SMARCA2, HSD17B11, MAP1B, HS3ST3B1, TMCC3, CLGN, GDPD1, EDARADD, PBX1, PLAC8, RAB27A, ZNF69, CCL20, TACC1, PRSS3, CFC1B, LMO4, FADS3, CLEC18A, PARD6B, LBH, SORL1, S100P, CKAP2, SULT1E1, LDB1, CYP2U1, AGL, PLAUR, HAS3, CLMP, ODC1, PARP1, EPHX2, TUBB6, SMKR1, DAGLA, ALDH7A1, CDCA7, SPRY1, PLSCR4, CES4A, PTGS1, PCDH7, HMGN5, SEC63, CTSS, FOXA2, CHST12, VMA22, RNF19B, GM2A, DAPP1, SYBU, SLC22A15, CTSA, IL20RB, ACTB, STARD13, CCL28, ZFP36, SCGB1A1, EXO1, MMACHC, CASTOR2, AIMP2, IGFL1, GRPEL2, SLC9A9, LRRC59, TGFA, AARS1, FOSL1, R3HDM4, SLCO4C1, ZXDB, ADH5, H1-10, NYNRIN, ADGRF1, SLC33A1, HSPG2, ITPRIP, FGFR1OP2, SVIL, PLA2G10, PYROXD1, GMCL1, ADHFE1, OR2F2, PPP1R3E, DHFR, CNTNAP3, LMNB1, WIPI1, LRP5, PVR, MID1, ENPEP, SGTB, CDRT15L2, SPRR3, LRATD2, PAQR5, TNS3, SPOCD1, SLC38A4, GALM, CLTRN, BCKDHB, THBS1, CYTH1, IRAG2, FOXA1, EHD4, GPR20, UBALD2, ZFP90, ERP27, UBC, ARG2, SOD1, CP, FLNA, EPN3, TCEA1
Column: mmc26.xlsx-SAQDEG-Gene_Symbol
Caption: Supplementary Table S15Differentially expressed genes and possibly affected pancreatic cancer-associated master genes after treatments with saquinavir or celecoxib

Paper: PMC9040018 (part 1 of 4)
